Gene lists read by software from the paper's tables and supplementary files (Rummagene). Names were converted to human gene symbols, whatever the organism studied; row order is not kept.

Genes (32): MYRF VPS35 MT-ND2 DPP6 ZNF655 AARD ERICH3 CASP7 ADAM10 ANXA5 CSF1R RTN3 ADAM17 BACE2 SEZ6 SRCAP SEMA5B TYROBP CR1 MAPT SLC6A20 TTC3 CD55 SLC24A4 CLDN17 ASRGL1 PIN1 EPHA1 VWA2 CTSF MARK4 CD2AP
Column: DAD2-13-e12155-s001.docx-0-Gene
Caption: Supporting Information  Click here for additional data file

Paper: PMC7896636
